Paper: PMC11043959
Gene lists read by software from the paper's tables and supplementary files (Rummagene). Names were converted to human gene symbols, whatever the organism studied; row order is not kept.

Column: main.nxml-Table_3-Degree
Genes (10): AKT1 APP HRAS MAPK1 PIK3CA PIK3R1 PTPN11 RELA SRC STAT3

Column: main.nxml-Table_3-Closeness
Genes (10): APP CREBBP EGFR MAPK1 PIK3CA PIK3R1 PTGS2 RELA STAT3 VEGFA

Column: main.nxml-Table_3-Unnamed_4
Genes (10): AKT1 APP HRAS MAPK1 PIK3CA PIK3R1 RELA SRC STAT3 VEGFA

Column: main.nxml-Table_3-Unnamed_6
Genes (10): ADRA2A ADRA2B ADRA2C APP BDKRB2 CHRM2 CNR1 CNR2 OPRD1 OPRM1
